Gene lists read by software from the paper's tables and supplementary files (Rummagene). Names were converted to human gene symbols, whatever the organism studied; row order is not kept.

Genes (7): HOXB13 PTEN NKX3-1 MYC BRCA2 FOXA1 ERG
Column: jcm-10-05127.nxml--Gene
Caption: variants. In this review, we highlighted the main genes involved in familial PCa [77] (**Table 1**)  Summary of the main genes involved in prostate cancerBRCA2HOXB13NKX3.1MYCPTENERGFOXA1

Paper: PMC8585085
